Paper: PMC11334306
Source: Rummagene, which extracts columns of genes from supplementary tables. Genes are given as human symbols even where the study used another organism, and not in the table's order.

Column: 12929_2024_1064_MOESM1_ESM.docx-3-Official_Protein_Symbol
Genes (26): BDNF, CCL2, CCL3, CCL4, CCL5, CXCL10, CXCL12, EGF, FGF2, HGF, IL10, IL13, IL15, IL18, IL2, IL22, IL27, IL31, IL4, IL5, IL6, IL7, IL9, KITLG, LIF, VEGFD

Column: 12929_2024_1064_MOESM1_ESM.docx-3-Official_Gene_Symbol
Genes (45): BDNF, CCL11, CCL2, CCL3, CCL4, CCL5, CSF2, CXCL1, CXCL10, CXCL12, CXCL8, EGF, FGF2, HGF, IFNA1, IFNG, IL10, IL12B, IL13, IL15, IL17A, IL18, IL1A, IL1B, IL1RN, IL2, IL21, IL22, IL23A, IL27, IL31, IL4, IL5, IL6, IL7, IL9, KITLG, LIF, LTA, NGF, PDGFB, PGF, TNF, VEGFA, VEGFD

Column: 12929_2024_1064_MOESM1_ESM.docx-8-Unnamed_0
Genes (27): BDNF, CCL2, CCL3, CCL4, CCL5, CXCL10, CXCL12, EGF, FGF2, HGF, IL10, IL13, IL15, IL17A, IL18, IL2, IL22, IL27, IL31, IL4, IL5, IL6, IL7, IL9, KITLG, LIF, VEGFD
